Source: Rummagene, which extracts columns of genes from supplementary tables. Genes are given as human symbols even where the study used another organism, and not in the table's order.

Genes (5): CTNNB1, TERT, CDK1, CCNB2, TP53
Column: main.nxml-Table_2-Biomarker

Paper: PMC11804570
